Source: Rummagene, which extracts columns of genes from supplementary tables. Genes are given as human symbols even where the study used another organism, and not in the table's order.

Genes (26): CD8B, IRF5, VSIG4, CD8A, NOS2, CD4, HLA-DRA, CD19, ITGAX, FOXP3, CCR7, HLA-DQB1, CD1C, CCR8, MS4A4A, CD163, NRP1, CSF1R, HLA-DPA1, HLA-DPB1, PTGS2, CD86, TGFB1, CD79A, CEACAM8, ITGAM
Column: 12894_2023_Article_1217.nxml--Biomarker
Caption: that were most highly associated with SERPINE1 expression, namely ITGA5, SLC2A3, ELL2, ABL2, MT2A, SLC2A1**4**  Co-expression genes of SERPINE1 in ccRCC by cBioPortalITGA5SLC2A3ELL2ABL2MT2ASLC2A14XIRP1SHC1CEBPBADA

Genes (10): ABL2, SLC2A3, SHC1, ELL2, CEBPB, ITGA5, MT2A, SLC2A14, XIRP1, ADA
Column: 12894_2023_Article_1217.nxml--Correlated_Gene

Paper: PMC10037920
